Gene lists read by software from the paper's tables and supplementary files (Rummagene). Names were converted to human gene symbols, whatever the organism studied; row order is not kept.

Genes (16): NUP98, TAF15, DDX3X, HSF1, MED1, BRD4, EWSR1, DAXX, MLLT1, NONO, PML, CBX2, SPOP, SFPQ, YAP1, NPM1
Column: 41392_2022_Article_1076.nxml--Protein
Caption: evidence suggest that biomolecular condensates are reversibly and dynamically assembled via liquid–liquid phase separation (LLPS).**1**  Tumor-associated protein molecules that have been discovered to undergo LLPS53BP1BRD4CBX2DAXXSPOPEWSHNRNPA1, HNRPA1HP1aMED1NONOSFPQNPM1NUP98PMLYTHDF1, DF1YTHDF2, DF2YTHDF3, DF3TAF15P-TEFbOCT-4YAPTAZDDX3HSF1ENL

Paper: PMC9270353
